Paper: PMC11303539
Gene lists read by software from the paper's tables and supplementary files (Rummagene). Names were converted to human gene symbols, whatever the organism studied; row order is not kept.

Column: 41598_2024_Article_69228.nxml-Table_1-Category
Genes (5): CYBB, ENTPD1, FCER1G, IFNG, TYMS

Column: 41598_2024_Article_69228.nxml-Table_1-Ranked_methods_in_cytoHubba
Genes (6): CYBB, ENTPD1, FCER1G, IFNG, MCC, TYMS

Column: 41598_2024_Article_69228.nxml-Table_1-Unnamed_2
Genes (5): CYBB, ENTPD1, FGL2, IFNG, TYMS

Column: 41598_2024_Article_69228.nxml-Table_1-Unnamed_3
Genes (5): ENTPD1, FCER1G, FGL2, IFNG, TYMS

Column: 41598_2024_69228_MOESM1_ESM.docx-1-Gene
Genes (5): CCL2, CTSK, HAMP, KRT73, SCG5
